Paper: PMC9055704
Source: Rummagene, which extracts columns of genes from supplementary tables. Genes are given as human symbols even where the study used another organism, and not in the table's order.

Column: 13046_2022_Article_2363.nxml--Protein_name
Caption: CDC20 during mitosis is further supported by the analysis of the CDC20 interactome. Overall, 8**1**  List of CDC20 interactors identified in human cellsRASSF1RAVER1RNF34RNF4RNH1RPL23RPS3SIRT2SKP2SPATC1SPINT2SPOPSSSCA1STAU1TAS2R13TCP1TFDP1TGFB1TK1TNIP2TP63TP73TRIM33TRIP13TRRAPTTKTUBA1ATUBA1CTUBA4ATUBBTUBB2ATUBB4BTUBG1UBBUBCUBE2CUBE2SUBR5USP22USP37XPO1YAP1YARS2YBX1
Genes (44): AURKA CCT2 AURKB CCT3 CAPNS1 BUB1B CCT8 ANAPC1 CDC25B CCT5 CDC6 ANAPC7 BANP CDK1 BUB1 ANAPC2 ANAPC10 CDC26 CDKN1A AXIN2 CDC27 ANAPC4 CCNF APP ANAPC5 CCDC59 CCNA1 CCNB1 BUB3 CCT7 CDC25A CCNA2 CDK2 ANAPC11 BTRC CDC23 KNL1 ANAPC16 CDC16 CCT6A CCT4 ANAPC13 ANAPC15 CDC5L

Column: 13046_2022_Article_2363.nxml--Unnamed_1
Genes (43): HIF1AN HOXD13 HSPA1A DCPS CUL3 CDT1 CLSPN HDAC2 FZR1 HDAC1 CUL1 COPS5 CEP128 HSF2 CUEDC2 FBXW5 DAXX FBXO43 HNRNPF CKS1B HHEX FRY HSPA1L E2F1 HAUS1 EP300 CPVL FBXO31 HDAC6 DSC1 FGFR1 GMNN HECW2 EIF2A CDR2 CKS2 EGLN3 HSPA5 HSF1 CHFR CILP FBXO5 CREBBP

Column: 13046_2022_Article_2363.nxml--Unnamed_2
Genes (41): KIF18A PLEKHA4 PTTG1 KDM5B MYC NINL NEK2 KRT31 PPP2R1A PHF8 PPP2R5A MXI1 NUP98 MAD2L1 PBRM1 IST1 MOV10 PAXIP1 PCNA KRT33A MAD1L1 PLEKHO2 MDC1 KRT32 HUWE1 ID1 MAD2L2 PLK1 HSPD1 HSPA8 PIM1 PPP2CA HSPA9 PCDHAC2 PPP2R5E KRT85 PRKN LNP1 PPP2CB MAD2L1BP OTUD7B

Column: 13046_2022_Article_2363.nxml--Unnamed_3
Genes (44): RNF34 TP63 SPOP XPO1 RPS3 RPL23 YARS2 TUBA1A TAS2R13 RAVER1 SIRT2 TRIM33 TFDP1 YBX1 TCP1 TUBB2A UBE2S SPATC1 TUBA4A TGFB1 TTK SKP2 SPINT2 USP22 UBB TRRAP TUBG1 USP37 TUBB4B STAU1 UBR5 RNF4 TRIP13 UBE2C TK1 ZNRD2 TP73 UBC TNIP2 RASSF1 RNH1 YAP1 TUBA1C TUBB
